Paper: PMC13581576
Source: Rummagene, which extracts columns of genes from supplementary tables. Genes are given as human symbols even where the study used another organism, and not in the table's order.

Column: Table1.docx-0-Gene_Name
Genes (5): CYP1A1, GAPDH, TJP1, HPRT1, APRT
